Paper: PMC8374990
Source: Rummagene, which extracts columns of genes from supplementary tables. Genes are given as human symbols even where the study used another organism, and not in the table's order.

Column: iovs-62-10-18_s003.xlsx-גיליון1-Unnamed_3; iovs-62-10-18_s001.xlsx-sup3-Kim_et_al_2012
Caption: of complement factors and apolipoprotein proteins in nvAMD versus control group (Table 12 and **Supplementary Table S3**)  Supplement 3
Genes (6): C3 SOD3 ACTA2 PKP1 DSG1 SERPINA5

Column: iovs-62-10-18_s003.xlsx-גיליון1-Unnamed_4; iovs-62-10-18_s001.xlsx-sup3-Koss_et_al_2016
Caption: of complement factors and apolipoprotein proteins in nvAMD versus control group (Table 12 and **Supplementary Table S3**)  Supplement 3
Genes (40): FGA SERPIND1 VTN FCGBP S100A7 COL2A1 C3 GSN AGT APOA1 A1BG SERPINA3 HP KNG1 HRG ORM2 ITIH1 APOE DKK3 OPTC PLG FGB HBB APOH APOA4 C4B C9 APOA2 AHSG COL9A1 ITIH4 GC TTR CTSD F2 RBP3 LRG1 CLU CST3 ORM1

Column: iovs-62-10-18_s003.xlsx-גיליון1-Unnamed_5; iovs-62-10-18_s001.xlsx-sup3-Siwy_et_al_2014
Caption: of complement factors and apolipoprotein proteins in nvAMD versus control group (Table 12 and **Supplementary Table S3**)  Supplement 3
Genes (8): ITIH1 FGA RBP3 AHSG APOA1 HRG TTR HP

Column: iovs-62-10-18_s001.xlsx-sup_1-Unnamed_1
Caption: sample were upregulated in P-control, and an additional 42 proteins from the depleted sample (**Supplementary Table S1**)  Supplement 1
Genes (654): SULF2 HEXB CD55 LAMP2 DEFB1 B2M NID2 PI16 LAMC1 DBI SERPINA3 CHAD LCN2 ITM2B VNN1 SIAE HBG1 CPN2 ITM2C PCSK1 SCGB1A1 JCHAIN F10 OAF PTGDS GNS TNR PEBP1 LDHB CTSA SPINT2 CLN5 FXYD6 VIM FKBP1A PCSK2 NPC2 IMPG2 CTSD CRYAB FBLN1 LSAMP ANXA1 TPP1 AMBP FCGBP HRNR PSMA4 FGB CNTNAP2 NPVF APOA1 PSMB2 PRNP SLC3A2 PIK3IP1 PTPRJ SLC12A5 ISLR CD44 SERPIND1 FCGR3A SLIT2 DPP7 GFUS IGF2 TGFBR2 ITIH3 C7 C1R TNXB SPARC COL6A1 SPOCK1 HP SH3BGRL3 CPE TYRP1 CP LAP3 ORM2 KRT16 PSMB1 EEF1A1 SDC2 KERA LTF LAIR1 NME1 GAA ANG CA1 ENO1 SERPINF1 CTSZ FGFR1 GSTP1 HSPA1A PSAP CACNA2D1 C6 F2 PSMB6 KIF5C CRYBA1 PPIB MANSC1 NTRK2 SPARCL1 DCD SEMA3B DSC1 CDH1 CHRDL1 EFEMP1 ARSG UBB TNFRSF12A MARCKS OPCML RARRES1 CHGB CST6 F12 SERPINB6 QSOX1 MAN2B2 ANPEP C9 COL1A2 CD163 NGFR RTBDN GALNT10 RNASET2 S100A8 CFI TAC3 SPON1 CSPG5 PLG EFNB1 SHISA5 GSTO1 LTBP1 VASN HBD LOXL1 FSTL4 SERPINA4 FABP5 CST3 LRP1 GALNS CRYGD BGN PLXNB2 COTL1 TPI1 HGFAC PEBP4 LRRC4B SDF4 PNP DNASE2 NTM C5 AGA HABP2 PSMB5 TCN1 AGT SCG2 MUCL1 REG1A HBA1 GALM COL5A1 GOLM2 KNG1 APOC1 CNTFR MINPP1 THBS1 IGFALS CSTA EHBP1 IMPG1 HSPA5 PTK7 MXRA7 PLBD2 PIGR MDK PSMA6 HBB PSAT1 DNER SUMO3 CRYGC ALB CFH CANX NCAM1 PLOD1 PTPRG FAIM2 NRXN2 PEPD LEAP2 CSF1R SEMA7A YWHAE CA3 CNTN1 CA14 IGFBP2 LUM FBN1 PVR CD5L PIP ANGPTL7 C8G GAPDH RBP3 CAT LMAN2 LRG1 HPX MDH1 ITGBL1 RNASE4 NSG1 AFM A2M HEXA TIMP2 CA2 SIRPA OMD CKB THBS4 COLEC12 CADM1 APOA4 SEZ6L2 GC FGG LYVE1 GOT1 TKT MYH6 COL18A1 DDAH1 GFRA1 ALDH3A1 XYLT1 THAP4 VSTM2A RARRES2 CHI3L1 CADM3 ADGRL1 CALR KLKB1 DKK3 DSP F9 FGA ALDH1A1 BTD CDH2 AZGP1 KRT14 ATP6AP1 ACTA2 CTSS FOLR2 CHL1 FBLN5 NAGA ARHGDIB PRSS1 GALNT2 KRT9 CTBS ITIH5 APCS GM2A KRT6A TWSG1 NPPC ENO2 STC2 CFD MYH7 SHBG GPC1 CRYBB1 CD14 SORCS1 SERPINF2 FN1 EYS CTSL S100A7 ITGA7 TRH PON1 ADGRL3 TXNDC17 LCP1 MYL3 ENDOD1 C1QTNF3 MMP2 C1S TGOLN2 EFEMP2 COL6A3 APOA2 DAG1 OMG SPP1 IDS BST1 LYZ MEGF9 TNC BMPR2 AMY1A ANXA5 PTPRN2 CRTAC1 SLPI ITIH2 APOC3 CHGA DSG1 PGLYRP2 CTSH SST ICAM1 CBLN1 CCL14 AHSG KRT10 SAA4 CLU APOL1 ALDOA SELENBP1 C5orf15 PSMA7 C1QB ARSB NEO1 CLIC6 A1BG MGARP FRZB LYPD3 PRR4 NAGLU GDI1 PRSS3 LAMP1 ADA2 NUCB1 TFPI2 ERAP1 OGN GDI2 NOTCH2 PAPPA2 NFASC AGRN MGP PDIA3 ZG16 OPTC LTBP2 DCN GPNMB SERPINA1 ORM1 SH3BGRL LDHA DSG2 VGF CREG1 ENPP2 COL9A1 ABI3BP RELN CD5 HRG CSF1 ESAM CARTPT ITIH1 CD59 PLA2G15 APP AXL IGFBP7 PRG4 GGH SELENOP C8B BCAM PTPRS C4A CLSTN3 MST1 SYT7 NRP1 TIMP1 SRGN CRYBA4 GOLIM4 MAN2B1 SLC39A10 GPX3 NRXN3 THY1 C1QL1 SERPINI1 CDH13 CFP LECT2 VTN FOLR1 ALCAM SEZ6 EPDR1 SORCS2 H4C1 GRP RS1 SOD3 NRN1L FGFBP2 LRP2 KRT5 IGLL5 SPINK5 CADM2 RNASE6 PRRT3 CFL1 PCSK1N KRT2 CHIT1 PLTP SERPING1 VCAN PRELP SUSD5 ECM1 HYOU1 PENK SHROOM3 IGFBP6 MIF SEMA3A GPI NELL2 FAM3C APLP2 EPB41L2 C1RL BASP1 CLEC3B PGLYRP1 C1QC FBN2 PKP1 CRYAA SERPINA5 IGFBP5 CFHR2 PROCR KRT17 SOD1 PRDX2 COL9A2 COL11A1 BCAN SORT1 C3 SFN FTH1 SCG3 GRN TALDO1 CD99L2 CRP SAA1 MSTN VSTM2B HTRA1 APOH FUCA2 APLP1 YIPF3 C1QA FETUB CYCS JUP SCUBE1 NT5C3B CDSN PROS1 ACHE NEGR1 F11 FSTL5 CNTN2 GAS6 ATRN WIF1 CDHR1 KLK11 BCHE PLXDC2 LTA4H COL2A1 OLFM1 APOE SELL BTN2A1 PARK7 F5 GSR HEG1 RBP4 ACTC1 CRISP3 LCN1 IL1RAP GDF10 CALM1 ALDOC PKM YWHAZ TF SEMA6A ADAMTS1 MEGF10 IL6ST PAM LRP8 APOM SMPDL3A SDC4 MLEC GSS VAT1L GSN P4HB DISP3 FSTL1 CLSTN1 DSC3 TGFBI NRCAM RTN4RL2 OLFM2 SQSTM1 PGAM1 PSMB3 CRYBB2 HSPG2 PI3 ADM SERPINA7 CPQ MT2A SCG5 SERPINC1 TPM3 VWA1 CPB2 SEMA3F CUTA DBH INAFM1 KRT6B MAN1A1 MYDGF TTR MYOC PGK1 EGFLAM COMP KRT4 C8A CRYGB PSMA1 ERBB4 SERPINA6 CNDP1 MYO18B LGALS3BP RCN1 CRYGS RNASE1 SPOCK2 ACTB NBL1 CFHR1 FMOD IGFBP4 ASAH1 ACY1 CACHD1 TMSB4X PRDX1 BLVRB PTPRZ1 ITIH4 FURIN COL1A1 KRT1 B4GAT1 CADM4 CALU MCAM MEGF8 CTSB PPIA ADH7 GOLM1 C4B TFF3 CASP14 PCP4 CPAMD8 RHCE SULF1 PCOLCE WFDC2 CNTN4 LSR APOD RNASE2 ATP1A3 S100A4 CHI3L2 SEMA4B GPR37 C2

Column: iovs-62-10-18_s001.xlsx-sup_1-Unnamed_2
Caption: sample were upregulated in P-control, and an additional 42 proteins from the depleted sample (**Supplementary Table S1**)  Supplement 1
Genes (238): TIMP1 C7 KERA ITGBL1 SERPINA6 AGRN CLU CFD C8A CHIT1 IGFBP6 CFHR2 LGALS3BP CST3 TNC APOH COTL1 SEZ6 SERPINA4 CBLN1 MAN1A1 HRG IGFBP2 KLKB1 FGFR1 TPP1 HBD CLN5 FBLN1 ITIH5 ITIH4 LEAP2 APOA1 FCGBP PRELP ICAM1 QSOX1 IL6ST SCUBE1 MST1 KRT14 SEMA4B C1RL SERPIND1 CRP ASAH1 MMP2 PI16 SEMA3B FSTL1 PGAM1 CDH2 KNG1 LAMC1 RNASET2 GALNT10 CSF1R C5 LCN1 SEMA3F BCAN ISLR COL6A1 CPB2 CPN2 NAGLU CRTAC1 SAA1 CD14 LYVE1 IGFBP4 SLPI SAA4 KLK11 F12 PLXNB2 C1QC SERPINA3 F11 CA2 APOA4 RARRES2 APOL1 AGT VNN1 ANG FMOD PGLYRP2 PAPPA2 OGN RNASE4 SEMA6A CLSTN1 SPOCK2 GAS6 CHI3L2 NRXN2 RELN NBL1 VSTM2A CFH FBN1 A1BG SPINK5 DKK3 C8G HBB CPE COLEC12 HABP2 LCP1 CACHD1 ECM1 DBH ITIH2 PLXDC2 SERPINA7 LRP2 PCOLCE F2 NELL2 NPVF VWA1 GSTP1 HGFAC FGFBP2 PON1 LUM C2 HEXB GC VASN FGB AMBP C1QL1 CD163 S100A8 CFI YWHAE FRZB PNP EFEMP1 VTN PI3 CCL14 C1S IGFBP5 C8B NME1 CRISP3 S100A7 COL2A1 SERPING1 APP HP COL18A1 OPTC IGFBP7 SELENOP COMP DCN KIF5C B2M C3 TIMP2 CTSA RBP4 KRT2 CLEC3B ITIH3 MYOC CTSD SHISA5 LYZ PLG C4B CFP F10 MEGF10 FN1 GALNT2 LMAN2 IL1RAP EFEMP2 MAN2B1 B4GAT1 CDH1 OLFM1 RNASE6 ORM1 WIF1 FETUB C6 CA1 IGF2 C1R SEMA3A PTPRZ1 GOLIM4 C9 MEGF8 AHSG APCS RBP3 PRR4 CHRDL1 ORM2 TTR ITIH1 APOA2 HSPG2 F5 LTF APOE CFHR1 NEGR1 DBI CHL1 SERPINF2 NID2 SERPINA5 THY1 PTPRG CAT APOC1 GSN LRG1 C1QB PLA2G15 COL9A1 FGA HBA1 ABI3BP DAG1 SEZ6L2 KRT1 CPAMD8 THBS4

Column: iovs-62-10-18_s001.xlsx-sup_1-Unnamed_3
Caption: sample were upregulated in P-control, and an additional 42 proteins from the depleted sample (**Supplementary Table S1**)  Supplement 1
Genes (82): KRT6A ADH7 KRT6B MDH1 ITM2B SELENBP1 NRCAM NSG1 DCD UBB GOT1 ANXA1 GPI KRT16 LRP2 CRYBB1 FSTL1 TPI1 CFD ENO1 GRN TKT AGA PTGDS JUP CRYAB PSAT1 CRYGD DSG1 SFN CRYGB DPP7 HRNR GNS FABP5 CRYBA4 GDF10 XYLT1 COL9A2 ALDH3A1 FTH1 SPOCK1 IDS CKB ANXA5 PENK ALB PIK3IP1 PEBP1 FAM3C DSP BASP1 COLEC12 PCSK1N KRT1 KRT9 CRYBA1 TF GALM PKM NTM VGF RNASE1 HYOU1 KRT17 CHGB PROS1 GOLM1 KRT2 PCP4 TMSB4X EEF1A1 ACTA2 TPP1 CRYBB2 LSAMP HSPA1A KRT5 KRT14 CYCS CLSTN1 GDI1
